Source: Rummagene, which extracts columns of genes from supplementary tables. Genes are given as human symbols even where the study used another organism, and not in the table's order.

Genes (7): ATP5PF F2 F3 F5 F7 F8 F9
Column: gels-09-00855.nxml--Formulation; gels-09-00855.nxml--Formula
Caption: **Table 3**  Release kinetics model for SSD from different biofilm formulationsrF1F2F3F4F5F6F7F8F9

Paper: PMC10670614
